Source: Rummagene, which extracts columns of genes from supplementary tables. Genes are given as human symbols even where the study used another organism, and not in the table's order.

Genes (18): ACADVL, ACSM3, AIFM2, COMT, COX19, DCXR, GATM, HADHA, HIBCH, ISCA2, MCL1, MRPL32, MTHFS, SFXN5, SLC25A13, SPATA20, STYXL1, TUFM
Column: fendo-15-1401531.nxml-Table_1-Gene; Table1.xlsx-Table_S8-Supplementary_Table_8_Causal_associations_between_gene_methylation_expression_and_protein_abundance_of_the_causal_mitochondrial-related_genes; Table1.xlsx-Table_S11-Supplementary_Table_11_The_Phe-MR_results_of_the_causal_mitochondrial-related_genes_that_reached_the_marginal_significance

Genes (6): DCXR, HIBCH, MTHFS, SPATA20, STYXL1, TUFM
Column: fendo-15-1401531.nxml-Table_2-Gene

Genes (74): AADAT, ACACA, ACADVL, ACOT7, ACSF2, ACSL1, ACSM3, ADCK2, AGXT, AIFM2, ALDH1L1, ARG2, BBC3, BCL2, BIK, BOLA1, C15orf61, C2orf69, CASP8, CCDC127, CHCHD6, COMT, COQ3, COQ4, COX19, CYB5R3, DCXR, DHRS4, DNAJC11, DNAJC30, FARS2, GATM, GCDH, GSR, HADHA, HADHB, IDH3B, ISCA2, LARS2, MCL1, MGST3, MRPL10, MRPL32, MRPS26, MSRA, MTFMT, MUL1, NDUFAF1, NDUFB6, NTHL1, NUDT2, PARK7, PARL, PDHX, PGS1, PISD, PNKD, PTGR3, RECQL4, RHOT2, SARDH, SDHA, SFXN5, SLC25A13, SLC25A16, SND1, SPATA20, SPR, STYXL1, SUCLG2, TRUB2, TUFM, UQCC4, VARS2
Column: Table1.xlsx-Table_S2-Unnamed_1

Genes (22): ADCK2, ALDH1L1, BCL2, C15orf61, CHCHD6, DHRS4, DNAJC11, FARS2, GCDH, GSR, ISCA2, LARS2, MCL1, MSRA, NDUFAF1, PARL, PNKD, SFXN5, SPATA20, SUCLG2, TUFM, UQCC4
Column: Table1.xlsx-Table_S3-Unnamed_1

Genes (44): ACSM3, AIFM2, ANGEL2, ARF5, BCL2L13, BOLA3, CHCHD7, CHDH, COQ10B, COX19, CRY1, DCXR, EHHADH, FDPS, FMC1, FPGS, GATM, HADHA, HIBCH, ISCA2, MARS2, MRPL32, MRPS22, MRPS30, MTHFS, MTRF1, MTX1, NDUFB8, NDUFS7, NIT1, OXR1, PCK2, PLPBP, POLDIP2, PRELID3A, PTRH2, RDH14, SFXN5, SLC25A13, SPATA20, STYXL1, TOMM7, TRMU, TUFM
Column: Table1.xlsx-Table_S4-Supplementary_Table_4_MR_and_colocalization_results_of_mitochondrial-related_gene_expression_on_T2DM

Genes (13): BCL2L13, DCXR, ISCA2, MRPS30, MTRF1, NDUFB8, NIT1, PCK2, PLPBP, PTRH2, SFXN5, TRMU, TUFM
Column: Table1.xlsx-Table_S5-Supplementary_Table_5_MR_and_colocalization_results_of_diabetes-associated_mitochondrial_gene_expression_on_diabetic_complications

Genes (10): ACADVL, CKMT1A, COMT, DCXR, GATM, HIBCH, MCL1, MTHFS, SPATA20, THG1L
Column: Table1.xlsx-Table_S6-Supplementary_Table_6_MR_and_colocalization_results_of_mitochondrial-related_plasma_protein_on_T2DM

Genes (19): ABHD10, ACADM, ACAT1, ACP6, ACSF2, AKR7A2, BOLA1, COMT, DARS2, DCXR, ECHS1, FASN, GLRX2, GSTZ1, HAGH, HEBP1, IVD, NIT2, NME4
Column: Table1.xlsx-Table_S7-Supplementary_Table_7_MR_and_colocalization_results_of_diabetes-associated_mitochondrial_plasma_protein_on_diabetic_complications

Genes (25): ACAT1, ACP6, ACSF2, ALDH1L1, BCL2L13, CHCHD6, COMT, COX19, DCXR, DHRS4, GCDH, GSTZ1, HAGH, HEBP1, HIBCH, LARS2, MTHFS, NDUFAF1, NME4, PCK2, PTRH2, SPATA20, STYXL1, SUCLG2, TUFM
Column: Table1.xlsx-Table_S9-Supplementary_Table_9_Tissue-specific_MR_and_colocalization_results_of_causal_mitochondrial-related_gene_expression_on_T2DM_and_diabetic_complications

Genes (8): COMT, DCXR, GATM, HADHA, HIBCH, MTHFS, SLC25A13, TUFM
Column: Table1.xlsx-Table_S10-Supplementary_Table_10_Targeted_drugs_of_the_causal_mitochondrial-related_genes_searched_in_Drugbank_databases

Paper: PMC11392782
